Paper: PMC3727622
Source: Rummagene, which extracts columns of genes from supplementary tables. Genes are given as human symbols even where the study used another organism, and not in the table's order.

Column: v1.xml-Table_2-Gene
Genes (10): LPL, APOA5, ANGPTL5, LCAT, IFIH1, ABCA1, GCKR, ANGPTL4, APOA1, APOB
